Paper: PMC7709559
Source: Rummagene, which extracts columns of genes from supplementary tables. Genes are given as human symbols even where the study used another organism, and not in the table's order.

Column: ol-21-01-12312.nxml--Antibody
Caption: incubated overnight at 4°C with pre-diluted (ready-to-use) primary antibodies (Fuzhou Maixin Biotech Co., Ltd.; **Table I**)  Primary antibodies used for immunohistochemistry purchased from Fuzhou Maixin Biotech Co., LtdALKSMAVimDesKi-67CKpanS-100CD21CD30CD117CD163CD68HMB-45DOG1
Genes (9): ALK ANO1 CD163 CD68 CR2 KIT PMEL SMN1 TNFRSF8
